Paper: PMC11531595
Gene lists read by software from the paper's tables and supplementary files (Rummagene). Names were converted to human gene symbols, whatever the organism studied; row order is not kept.

Column: 41598_2024_75048_MOESM1_ESM.docx-0-Gene
Genes (5): BRAF EGFR KRAS NRAS TP53
